Gene lists read by software from the paper's tables and supplementary files (Rummagene). Names were converted to human gene symbols, whatever the organism studied; row order is not kept.

Genes (13): CCL2 CXCL10 IL10 IL13 IL15 IL17A IL1RN IL2 IL4 IL5 IL6 IL7 VEGFA
Column: CDI2011-316314.nxml--Unnamed_0
Caption: NK cells subsets (Figure 2). Median and range of these parameters are listed in **Table 1**  Absolute NK cells counts and plasma cytokine/growth factor levels in patients with metastatic melanoma. Cell counts are measured in cells ×109 per liter, and plasma cytokines/growth factors are measured in picograms/milliliterAbsolute NK cell countAbsolute CD16+ NKAbsolute CD16− NKIL-1bIL-1raIL-2IL-4IL-5IL-6IL-7IL-8IL-10IL-12p70IL-13IL-15IL-17TNF-αG-CSFGM-CSFIFN-γIP-10MCP-1MIP-1aMIP-1bVEGF

Paper: PMC3049347
